Gene lists read by software from the paper's tables and supplementary files (Rummagene). Names were converted to human gene symbols, whatever the organism studied; row order is not kept.

Genes (69): ANGPTL6, APOL1, APOL6, BATF2, BST2, CETP, CMPK2, DDX60, DDX60L, DTX3L, EIF2AK2, EPSTI1, HELZ2, HERC5, HERC6, IFI16, IFI27, IFI35, IFI44, IFI44L, IFI6, IFIH1, IFIT1, IFIT2, IFIT3, IFIT5, IFITM1, IFITM2, IFITM3, IRF7, IRF9, ISG15, LAMP3, LGALS3BP, LIPA, MX1, MX2, NLRC5, OAS1, OAS2, OAS3, OASL, PARP12, PARP14, PARP9, PATL2, PLAAT4, PLSCR1, PSMB8, RIGI, RSAD2, SAMD9, SAMHD1, SHFL, SMTNL1, SP100, SP110, SP140, STAT2, THEMIS2, TLDC2, TRANK1, TRIM21, TRIM22, TYMP, UBA7, UBE2L6, USP18, XAF1
Column: EMBR-23-e54341-s006.xlsx-Figure_6-Source_Data_Figure_6; EMBR-23-e54341-s006.xlsx-Figure_6-Unnamed_6; EMBR-23-e54341-s005.xlsx-Dataset_EV3-Dataset_EV3_Log2_fold_changes_FC_of_common_ISGs_at_8_16_24_hours_of_INF_induction

Genes (175): ACTN2, ANGPTL6, APOBEC3F, APOBEC3G, APOL1, APOL2, APOL3, APOL6, ATP10A, BATF2, BST2, BTN3A1, C1R, CASP4, CCDC194, CD274, CDK18, CEACAM1, CETP, CFH, CMPK2, CR1L, DDO, DDX60, DDX60L, DHX58, DRC1, DSP, DTX3L, EIF2AK2, EPSTI1, ERAP2, ETV7, EXOC3L1, FLT3LG, GBP1, GBP2, GBP3, GBP4, GBP7, GCNT4, GIMAP2, GLI3, GMPR, HDX, HELZ2, HERC5, HERC6, HES4, HLA-E, HLA-F, HLA-G, HSH2D, IDO1, IFI16, IFI27, IFI35, IFI44, IFI44L, IFI6, IFIH1, IFIT1, IFIT2, IFIT3, IFIT5, IFITM1, IFITM2, IFITM3, IL15RA, IL22RA1, IRF1, IRF7, IRF9, ISG15, ISG20, KLHDC7B, LAMP3, LAP3, LGALS3BP, LGALS9, LIPA, LMO2, MAP2, MX1, MX2, MYD88, NLRC5, NMI, NT5C3A, OAS1, OAS2, OAS3, OASL, OGFR, OR2I1, PARP12, PARP14, PARP9, PATL2, PAX5, PDCD1LG2, PDGFRL, PHF11, PIK3AP1, PLAAT2, PLAAT4, PLEKHA4, PLEKHG7, PLSCR1, PML, PNPT1, PPM1K, PRKD2, PRRG4, PSMB8, PSMB9, RASGRP3, RET, RGS22, RIGI, RNF213, RSAD2, RTP4, RUFY4, SAMD9, SAMD9L, SAMHD1, SEC16B, SECTM1, SERPING1, SHFL, SIDT1, SLC15A3, SMTNL1, SOCS1, SOX21, SP100, SP110, SP140, SP140L, ST8SIA4, STAT1, STAT2, TAP1, TAP2, TDRD7, TENT5A, THEMIS2, TLDC2, TLR3, TMEM229B, TNFRSF1B, TNFSF10, TNFSF13B, TRANK1, TREX1, TRIM14, TRIM21, TRIM22, TRIM25, TRIM34, TRIM38, TRIM5, TRIM56, TRIM69, TUBA8, TYMP, UBA7, UBD, UBE2L6, USP18, XAF1, ZBP1, ZC3HAV1, ZNFX1
Column: EMBR-23-e54341-s013.xlsx-Figure_5-Source_Data_Figure_5; EMBR-23-e54341-s013.xlsx-Figure_5-Unnamed_5

Paper: PMC8811647
